Paper: PMC13575879
Source: Rummagene, which extracts columns of genes from supplementary tables. Genes are given as human symbols even where the study used another organism, and not in the table's order.

Column: gnl-20-5-745-supple.pdf-0-Unnamed_1
Genes (51): ADAM10, ARHGDIA, BKGD, BROX, BSG, C1QBP, C4A, CD46, CD9, CEMIP2, CLDN3, CXCL16, DCTPP1, DIP2B, EIF3A, ENO1, F11R, F2, GFUS, GNS, GSR, HMGB1, HNRNPD, HNRNPU, HSPE1, KPNA4, KRT8, LASP1, MELTF, MVB12A, NAP1L1, NUCLEOLIN, NUDT5, PDCD6IP, PDIA6, PPARA, PRMT1, PRPF4, PRRC1, PSMC1, PSMD5, RPS12, SDCBP, SERPINB1, SF3B3, SLC12A2, SRSF7, SUMO3, TACSTD2, TUBB6, VPS37B

Column: gnl-20-5-745-supple.pdf-60-Unnamed_1
Genes (52): BCAT1, BGN, C1R, CALU, CCBE1, CD248, CD44, COL1A1, COL1A2, COL3A1, COL4A1, COL4A2, COL4A3, COL6A1, COL6A2, CTHRC1, DCN, DKK3, EDIL3, EXT1, FBN1, FBN2, FN1, FSTL1, FSTL3, HTRA1, IGFBP3, IGFBP7, KMT2E, LAMA4, LOX, LTBP1, LUM, MFAP4, MFGE8, MMP3, NID1, OGN, PCOLCE, PLOD2, POSTN, PTX3, SDF4, SEMA7A, SERPINE1, SPARC, SRGN, STC2, TIMP2, VASN, VCAN, VIM
